Paper: PMC10592455
Source: Rummagene, which extracts columns of genes from supplementary tables. Genes are given as human symbols even where the study used another organism, and not in the table's order.

Column: NIHMS1912792-supplement-4.xlsx-AHR_encode_CH22_overlap_2021101-ensembl_gene_id; NIHMS1912792-supplement-4.xlsx-AHR_encode_CH22_overlap_2021101-hgnc_symbol; NIHMS1912792-supplement-4.xlsx-AHR_encode_CH22_overlap_2021101-ProbeID
Caption: LGALS3BP, CEBPB, GADD45A, SIRT1 and downregulated (e.g., CYP1A1, SMAD3, TRAF4, IKZF3, IL1R1, RPTOR, IL32) (**Data S3**)
Genes (195): AAGAB ABCA5 ACBD6 ADGRA3 AFF1 AHNAK ARHGAP17 ARMC9 ATP6V0A1 ATP7B BACH1 BAIAP2 BATF3 BRPF3 BTG1 C2CD4A CAMSAP2 CASKIN2 CCND1 CD58 CD59 CD99 CDH24 CEBPB CEMIP2 CITED2 CLCC1 CSPG5 CSRNP2 CTDSP2 CTNS CTSB CYP1A1 CYP20A1 DDIT4 DENND3 DERL1 DMXL1 DNAJC6 DOK4 DSTYK DTX3L EEA1 EIF4ENIF1 EML4 EPG5 EPS8 ERCC6 ESPL1 ETV6 EXT1 FAH FGFR1 FYN GADD45A GALM GLDC HEXIM1 HS3ST3B1 IFI35 IFNLR1 IGFLR1 IKZF3 IL1R1 IL32 IL6R INKA2 INPP5F ITGA6 ITM2C JARID2 KATNB1 KLHL9 KPNA5 LEPROT LGALS3BP LGMN LITAF LPIN2 LPXN LRP5 LRRC58 MAP3K20 MAP4K3 MAPK13 MAPK6 MATCAP2 MCL1 MIA2 MMAA MMP15 MPHOSPH8 MSRB1 MTG1 NAB2 NCOA2 NCR3LG1 NEDD9 NETO2 NHERF2 NMI NSMF OASL OXNAD1 PAOX PAPSS1 PARP14 PARP9 PCYT1A PHF19 PHLDA1 PIK3C2B PIK3R3 PIKFYVE PLD6 PLEKHA1 PLIN2 PLOD1 PLPP5 PMF1 PODXL2 POU3F1 PPM1M PPP1R15A PPP4R1 PRDX4 PREX1 PXN RAB3GAP1 RALB RALGAPA2 RAPH1 RBSN RCBTB2 RDX RELL1 RFX3 RNF149 RNF213 RORA RPTOR RYK SACK1D SASH1 SBF2 SCARB1 SCARB2 SEPTIN9 SESN1 SGK1 SH2B3 SHF SIAH2 SIRT1 SLC11A2 SLC23A2 SLC2A8 SMAD3 SOCS1 SOS1 SPRY1 SRM SSH1 TANK TBC1D16 THRA TIPARP TJP2 TLCD1 TMEM230 TMSB10 TOMM34 TPRA1 TRAF1 TRAF4 TRAM1 TUBB2A UAP1L1 UEVLD UGCG UNC13B USP12 USP28 WDFY1 WIPI1 XBP1 ZBTB10 ZBTB17 ZCCHC2 ZFP36L1 ZFP36L2 ZHX2 ZNF165 ZNF217 ZNF589

Column: NIHMS1912792-supplement-3.xlsx-annotated_output-ensembl_gene_id
Caption: on p values, adjusted p values, and fold change (FC) ratios (Data S1 and **S2**)
Genes (219): ABCA2 ABCA5 ABI3 ADGRA3 ADGRG1 ADGRG5 AGRN AHRR ALDH4A1 ANK3 ARMC9 ASB2 ATP7B ATP8B4 ATP9A BAIAP2 BCOR BTG2 CABLES1 CAMKV CCDC102A CD109 CD160 CD226 CD27 CD96 CDCP1 CDH24 CDK5R1 CELSR2 CEP112 CEP19 CEP55 CERKL CGN CLCN4 CLDND1 CNIH2 COL6A1 COL6A2 CPOX CREM CSPG5 CTNNA1 CTTNBP2 CXCR3 CXCR5 CXCR6 CYP1A1 CYP1B1 CYTH3 DDB2 DDIT4 DENND3 DENND6B DGKI DHRS3 DLL4 DOCK3 DOK4 DOK6 DUSP4 E2F7 ERCC6 ESPL1 EVI5 EVL F12 FAH FAM43A FES FGF9 FGFBP2 FLVCR2 FNDC10 FRG2B FSTL3 FURIN FYCO1 GALM GALNT2 GATA2 GFI1 GJB2 GJB6 GK GLDC GNGT2 GPR15 GPR3 GPR55 GPR68 HAGHL HIC1 HMCES HUWE1 IGFLR1 IKZF3 IL17F IL1A IL1R1 IL22 IL24 IL26 ITGA1 ITGA2B ITGA4 ITGAL ITGB7 ITM2C JAG2 JAKMIP1 KCNC3 KIAA0513 KSR2 LCK LMNA LMTK3 LPCAT2 LPXN LRFN1 LRRN3 MAFG MAN1C1 MAP7 MATCAP2 MELTF MGAT3 MPZL3 MUC4 MYB MYO1G MYOF NAPSA NCR3 NCS1 NEK6 NHERF2 NHS NLRP6 NPTX1 NR4A2 NTRK3 OTUB2 OTX1 P2RY8 P4HA2 PACSIN3 PCBP3 PHLDA1 PIGX PIK3C2B PIP5K1B PLAT PPP1R15A PPP2R5C PREX1 PTGER2 PTGS2 PTPRK PVRIG RAB38 RAB3A RAC3 RALB RARG RASGRP4 RASL11A RCBTB2 RELL1 RFX3 RILPL2 RNF144A RPTOR RTN4RL1 RUNX2 RUNX3 RYR1 S1PR1 SACK1D SAPCD2 SASH1 SEPTIN9 SERPINB2 SH3RF1 SHF SLC16A7 SLC22A17 SLC2A8 SMAD1 SMAD3 SMG6 SOS1 SP4 SPRY1 SQOR SRM SSH1 STX11 SYTL3 TASL TBC1D16 THBS1 TIGIT TIMP3 TIPARP TLCD1 TNFRSF11A TPRG1 TRAF4 U2AF1L4 UBASH3A UBD UNC13B VDR ZBED2 ZFP36L1 ZNF165 ZNF395

Column: NIHMS1912792-supplement-3.xlsx-annotated_output-hgnc_symbol
Caption: on p values, adjusted p values, and fold change (FC) ratios (Data S1 and **S2**)
Genes (220): ABCA2 ABCA5 ABI3 ADGRA3 ADGRG1 ADGRG5 AGRN AHRR ALDH4A1 ANK3 ARMC9 ASB2 ATP7B ATP8B4 ATP9A BAIAP2 BCOR BTG2 CABLES1 CAMKV CCDC102A CD109 CD160 CD226 CD27 CD96 CDCP1 CDH24 CDK5R1 CELSR2 CEP112 CEP19 CEP55 CERKL CGN CHN2 CLCN4 CLDND1 CNIH2 COL6A1 COL6A2 CPOX CREM CSPG5 CTNNA1 CTTNBP2 CXCR3 CXCR5 CXCR6 CYP1A1 CYP1B1 CYTH3 DDB2 DDIT4 DENND3 DENND6B DGKI DHRS3 DLL4 DOCK3 DOK4 DOK6 DUSP4 E2F7 ERCC6 ESPL1 EVI5 EVL F12 FAH FAM43A FES FGF9 FGFBP2 FLVCR2 FNDC10 FRG2B FSTL3 FURIN FYCO1 GALM GALNT2 GATA2 GFI1 GJB2 GJB6 GK GLDC GNGT2 GPR15 GPR3 GPR55 GPR68 HAGHL HIC1 HMCES HUWE1 IGFLR1 IKZF3 IL17F IL1A IL1R1 IL22 IL24 IL26 ITGA1 ITGA2B ITGA4 ITGAL ITGB7 ITM2C JAG2 JAKMIP1 KCNC3 KIAA0513 KSR2 LCK LMNA LMTK3 LPCAT2 LPXN LRFN1 LRRN3 MAFG MAN1C1 MAP7 MATCAP2 MELTF MGAT3 MPZL3 MUC4 MYB MYO1G MYOF NAPSA NCR3 NCS1 NEK6 NHERF2 NHS NLRP6 NPTX1 NR4A2 NTRK3 OTUB2 OTX1 P2RY8 P4HA2 PACSIN3 PCBP3 PHLDA1 PIGX PIK3C2B PIP5K1B PLAT PPP1R15A PPP2R5C PREX1 PTGER2 PTGS2 PTPRK PVRIG RAB38 RAB3A RAC3 RALB RARG RASGRP4 RASL11A RCBTB2 RELL1 RFX3 RILPL2 RNF144A RPTOR RTN4RL1 RUNX2 RUNX3 RYR1 S1PR1 SACK1D SAPCD2 SASH1 SEPTIN9 SERPINB2 SH3RF1 SHF SLC16A7 SLC22A17 SLC2A8 SMAD1 SMAD3 SMG6 SOS1 SP4 SPRY1 SQOR SRM SSH1 STX11 SYTL3 TASL TBC1D16 THBS1 TIGIT TIMP3 TIPARP TLCD1 TNFRSF11A TPRG1 TRAF4 U2AF1L4 UBASH3A UBD UNC13B VDR ZBED2 ZFP36L1 ZNF165 ZNF395

Column: NIHMS1912792-supplement-2.xlsx-annotated_output-ensembl_gene_id; NIHMS1912792-supplement-2.xlsx-annotated_output-hgnc_symbol
Caption: were identified based on p values, adjusted p values, and fold change (FC) ratios (**Data S1**)
Genes (181): ABTB3 ACTA2 ADGRE5 AIM2 ALDH1A2 ANKRD55 ANKS1B ANXA1 ANXA2R ANXA5 APOBEC3B APOL6 ASCL2 ASPHD2 ASS1 BACH2 BATF3 BBS12 BCL2L14 BTG1 C1orf162 C2CD4A C9orf72 CAMK1D CAMSAP2 CBLB CCND1 CCR3 CD274 CD276 CD38 CD59 CDKN2D CH25H CITED2 CLC CMTM1 COL15A1 COL6A3 CPA3 CRYBG1 CTDSP2 CTSB CXCL10 CXCL11 CXCL13 DENND4C DENND5A DNAJC12 DNAJC6 DNM3 DPP4 EFR3B EGR3 ENC1 ENPP2 FAM53B FASLG FBLN5 FCER2 FGF2 FGFR1 FOXB1 FRMD4B GBP1 GBP5 GBP6 GLIPR2 GLUD2 GNAO1 GPC1 GPR87 GRK5 HERC5 HHLA2 IFI35 IGFBP4 IL12RB1 IL18RAP IL27 IL6 IL6R IL7R IRAG2 IRF1 IRF8 ITK KDM7A KIAA0040 KIF21B KLF7 LAG3 LBH LEF1 LFNG LGALS3BP LGMN LMO4 LPIN2 LY9 LY96 MANSC1 MAP4K4 MAPK13 MCTP2 NCR3LG1 NLGN4Y NMI NOD2 NPPC OASL PAOX PARP14 PARP9 PDE4B PLAAT4 PLAC8 PLAGL1 PLXNC1 POU2AF1 POU3F1 PRG4 PRKAR2B PRR5L PTMS PTPRJ PYHIN1 RAB11FIP1 RAB11FIP4 RAB9B RAPGEF3 RAPH1 RGMB RGS16 RHBDL3 RMI2 RNF122 RORA RXFP1 RXRA SCARB2 SELPLG SERTM2 SESN1 SGK1 SGMS1 SGMS2 SLC35F1 SLC41A2 SLC6A9 SLFN13 SLFN5 SNX20 SOX4 ST6GAL1 ST8SIA1 STING1 TAGAP TBKBP1 TBX21 TEC TENT5C TMCC2 TNFRSF10D TNFSF11 TNFSF4 TREML2 TTC22 TUBB2A TUBB2B UBXN10 UCP2 USP28 VOPP1 WNT10A XBP1 XIRP1 ZFP36L2 ZNF365 ZNF704 ZNF710
